Paper: PMC9365794 (part 1 of 2)
Source: Rummagene, which extracts columns of genes from supplementary tables. Genes are given as human symbols even where the study used another organism, and not in the table's order.

Column: 41531_2022_366_MOESM3_ESM.xlsx-Dup-Genes
Caption: the DA neurons with the LRRK2 and Parkin mutations are presented in Supplementary Fig. 1**4**  Supplementary Table 4
Genes (321): ZFY KCNA5 GJA8 FGG CR2 SFRP1 CTTNBP2NL KIAA2012 CFAP96 EFHC1 SPATA4 RC3H2 LY75 CLDN10 CA4 CIBAR2 RADX GDE1 MYOC FOXE1 TSPAN1 CRYGS LRRC69 SPAG17 TRDN TYMP ADAMTS17 SOD3 SLC15A1 SELL SPRR2F COL4A6 MYO3B GABRP POF1B TRIM29 CFAP100 CTPS2 TEKT4 REN TYRP1 ZFYVE16 FGA CAPS CLMN GJA3 SPAG6 ARMC3 VWA5B1 ARL8B ECEL1 KCNE2 VEGFD C6 DNAH9 NUDT7 CRYGA SPEF2 MPZL2 FAM47E GBA3 MITF PRSS56 LHFPL1 GDA PCK1 CRYBB3 BFSP2 STAP1 MIP CIMAP1B TSHZ1 ANXA13 WFIKKN2 CAPS2 C11orf97 USP9Y C4B GOLGA8J LRRC71 PRR29 C4A IRF8 NMU CORIN DNAAF6 BHMT SPMAP2L CTSL CFAP53 CCDC60 CABCOCO1 NLRP2B ATP2B2 MACF1 DNAI1 PDE10A NLGN4Y SYAP1 SCUBE2 KIF27 CGB3 KLHL15 CFAP157 TTC16 ACR CERKL HPX STS P2RY4 CFAP276 LOC102724652 GSTM2 CD302 CCDC146 SMIM22 WDR93 AMMECR1 GAS2L2 CPLANE1 TPPP3 CFAP221 VAMP8 CFAP65 SCARA5 RPE65 IRX6 NPAS2 CRYBA1 LIM2 USH1C RBBP7 SLC17A8 CD2 FGF7 SYNE2 BPIFB1 DYNLRB2 AMOT CAPSL RAX TEX15 DCDC2B XIAP SLCO1B3 TCEAL1 DOK3 CIMIP6 LRRC46 MAP3K19 KYNU DPP7 SLC28A3 EFCAB10 DCN DNAI2 MUC13 CRYBA2 DNAH6 DNAI7 CDNF TMCO4 MOSPD1 MAOB ZRSR2 CFAP43 ATP11C FEZF2 EIF1AY MSX1 MORN5 CCR9 C4B_2 SLC4A5 SCGB2A1 LRRC8C CRYBB2 AQP5 PRAG1 DYDC2 TMEM232 RAP2C PLA2G2A PZP HERC5 DDX3Y RPGR DRC1 PPP1R1B LUM PRDX4 TCEAL9 PABIR2 GCG NUP62CL CRYBA4 CBLN4 SELENBP1 CFAP70 CALCR B4GALT6 LRCH2 DEFB1 MS4A8 ERG WDR70 KCNS3 GRM7 RARRES1 LY75-CD302 TRPC5OS PLEKHG6 ABCA4 CCDC190 CD83 ARSD SHISA6 CFAP47 CCDC160 PUDP TRABD2B TMSB4X ECT2L STAT6 CRYGD H2AJ CATIP NUP155 TCEAL3 KDM5D HMGN2 NTF3 MNS1 PRR15L ZNF37A CATSPERD C7 REPS2 CFAP69 SHISA3 APOO CFAP144 WIF1 CFAP91 UPK1B TOB1 TXLNG APOBEC3G CFAP74 KIF26B DYNLT4 CFAP52 IRS4 FOXF1 LRRC74B AGR2 ZFP36 SLC16A11 PCOLCE STOML3 RPS4Y1 COMMD9 ORAI1 SLC5A3 CD9 SNTN UTY CRYBB1 TMEM164 B4GALT4 DYNLT5 ZBBX CRYGC DNAH12 PLA1A AIFM1 GALNT14 ROPN1L IL16 EFHC2 SLC6A14 CHI3L1 SMARCA1 HP ZDHHC9 BEST4 FGB CRYAA UPK3A ATP8B4 CYSLTR2 CA14 NR1I2 PTGS1 CEACAM16 BEX3 GSTT1 FAM13A LRTM1 TBX5 UBXN10 FERD3L TOGARAM2 LRP11 CEP126 GUCY2F TMC5 PRR32 CCDC39 STEAP4 SLCO6A1 PDE8B GNRH2 TMEM45B SAT1 PSMD10 NHS TMEM187 CFAP210 CDHR3 AQP1

Column: 41531_2022_366_MOESM3_ESM.xlsx-Parkin-Genes
Caption: the DA neurons with the LRRK2 and Parkin mutations are presented in Supplementary Fig. 1**4**  Supplementary Table 4
Genes (79): FOXN4 CSPG4 VSX2 DLG2 PILRB S100A9 DOCK5 ARMC3 ZFHX4 TPPP3 RAPGEF5 S100A14 NXPH4 CAPSL ODAD2 DRP2 VSNL1 LRRC71 MYH14 CAMK4 SLC24A2 RAD51AP2 EZHIP NKX3-2 LEF1 MAP3K19 MUC6 SLC16A3 LUM SIAH3 ZNF483 SLC30A8 UBE2NL WFIKKN2 RASGRP1 SAXO1 HLA-DRB1 PPP1R9A MAST2 GHITM COL25A1 COLEC11 EPHB6 SLC17A8 CHRM5 SERPINB1 BRINP2 DSG3 ADH1A KLHL1 RPE65 GTF2A1L FOXF1 FAM216B KRT14 TP53I3 ZNF728 DNAH11 C7 ACADL KRT6B GLI3 NLRP7 SNTB1 STOML3 GRPR TUBA1C HPD HLA-DRB5 KHDRBS2 C1QTNF8 FST TRPM6 DCN KRT5 PIWIL2 NWD2 SPRY4 CLVS1

Column: 41531_2022_366_MOESM3_ESM.xlsx-LRRK2-Genes
Caption: the DA neurons with the LRRK2 and Parkin mutations are presented in Supplementary Fig. 1**4**  Supplementary Table 4
Genes (1849): UFL1 VCAN ATP7A ACTN1 ZNF587 BRK1 FZD8 ZNF708 HIKESHI SVIP ELOB HEG1 CD52 NPR2 UGT2B4 SRSF3 RXRG FOXO3 HMMR SYNPO2 HNRNPA2B1 RPP40 MLLT11 ACOT7 MRGPRF CEND1 AFF4 LCK NTS H4C11 ADORA2B NDUFA3 TMF1 CRAMP1 ERCC6 RAC3 CENPS SMG1 AKAP10 ZNF503 PRIMA1 MYCBPAP SLC6A7 TMEM163 EIF2AK2 NDUFS6 HELB HDC PKD1 CHLSN ZNF142 TFF3 DLD PSMD7 PIKFYVE FAM149A SOD1 STAT2 WDR90 ZBTB25 SMDT1 POLH ATP5F1C LMO3 COX4I1 NDUFB1 H2AX BSN UAP1L1 RNF39 CLEC1B SPEN GBP1 COQ10A ZBTB44 URB1 SMAD5 SYT14 NUPR1 CREBRF CCDC124 DTNBP1 ZNF573 ZNF175 RAB11FIP5 ANKRD36 ARHGEF19 BPGM MZT2B SEMA3C DNAJA1 NBEAL1 PUS7L ATP5MK VMA12 ATP13A3 LOC730098 CRIP2 JAGN1 ATP5MF-PTCD1 TRA2B CYB5D2 GLB1L2 GIGYF1 TMED7-TICAM2 SERPINB4 NSMCE4A TMPRSS4 VDAC3 DYNLT2B BSND OPRM1 UPB1 STARD3NL TRIM56 SGK3 SOS2 PTMA GATAD1 EEF1AKMT3 BEX3 RRP36 ARF3 HNRNPH2 ADRA1A MAST4 IGSF9B ZSCAN16 TTLL4 CYP19A1 PDYN HMGB3 TBC1D7 ZNF81 DGKI VAT1 PDPR SUMO1 GALNTL6 GAP43 LATS1 TCEAL5 H3-3A NUMA1 THEM6 LRRTM1 AGR2 PPP1R12B ICAM1 TMIGD2 PFDN6 TNNI3 MED13L TASOR2 CALCB CHCHD1 CYBRD1 ENC1 NUDT15 MAD1L1 PPP1R1A GPALPP1 SIDT2 PAQR4 RSF1 WDR64 MED27 TAF7 LYPLAL1 DIP2A ZNF701 KCTD17 ADM USP9X HMBOX1 NKX6-2 IL34 KCNS3 TRIP11 NIT2 DNHD1 NLRP1 CYRIB SON SCUBE1 PARK7 ASB4 POFUT4 DRG1 ATXN1L TMSB10 NDUFB6 BEX5 CUEDC2 HOXC13 BTBD8 TNXB IER5 NLRC5 XKR4 ARMH3 NWD1 KLRG1 KMT2C RUMY2 ZNF32 ZNF772 MRPS28 ERVK3-1 WWC3 ENY2 ARG2 ATP5ME TRAF5 SLC25A10 FBLL1 SLC51B SEC11C C4B_2 ZBTB20 POLR2K MUC7 HRAS ZC3H6 MELK CGA RRP7A ZNF713 DTD1 RFC4 LONRF2 SRCAP SNTB2 ANKRD36C NET1 DNAH1 SYNGAP1 SEPHS2 PRPSAP2 SMYD3 BICD1 C1QL2 MRPL21 CCBE1 OXTR PSMB7 RXFP3 SEMG2 PLEKHG4B SS18L2 RFXANK PTPRG VPS13C GPR157 RAB4B TRAPPC4 PTDSS1 BASP1 SUSD3 PHC3 POLR2I SNAI1 PDZRN4 MUC20 VAV2 VPS29 WFDC1 BPIFC LMBRD2 NICOL1 SH3KBP1 PRKCQ CHST3 HDAC1 ALPK2 CYSTM1 NLRP2B ECHS1 NOP10 LOC102724594 PPFIA4 ETV3 NAE1 KCNE4 TRHR NCOA3 OLFM3 PRRC2C DNAL4 PTTG1 PCCA SAMD4A LRRC4C NEU3 ZNF773 COL8A1 PLEKHN1 PTTG2 SETD7 RHOBTB3 POMK IFNAR1 ZBTB40 DPP7 TXNDC9 CHCHD6 SMUG1 GPR135 CENPX MYO9A MPHOSPH9 TBC1D1 BCAP31 TMEM175 MPZL2 UBN2 COX7A2 PLAAT1 NTAQ1 RANBP1 ZNF605 MYH6 FOXO3B ZNF654 HOXB3 FKBP5 UBXN7 SLC5A3 PRUNE2 U2AF1 TM4SF1 COX5A GPR155 HSPE1 ESRRG FAF1 YBX2 PIDD1 TOX2 FEN1 MOSPD2 KLHDC8B CKB EID2 NTAN1 FAM234B RBBP7 UBE2L3 IRF9 PIN4 AGT COL3A1 SKP1 FNDC10 ERI3 BMPR2 POMP ZNF736 DENND4C SH3PXD2A PRMT1 BOLA3 TUBB4B SLC24A4 ATP5F1E VSNL1 TRIM14 CRTC2 TEX15 CEP104 NR1D1 MRPS15 HIPK2 DOCK5 KIAA1958 GLO1 SSB POLR2F NDUFB8 PIEZO1 TANC1 TRPV6 CNOT12 JMJD1C KSR1 SNRPD1 BARX1 COXFA4 TRAPPC5 IFTAP KANTR COX20 MACF1 CISD2 DDI2 DGKG PLPPR1 NR2C2 NASP FBN2 DHRS7B PRKCZ AGO3 SVIL FIG4 SHKBP1 GLRX3 GPRIN3 CAMKK2 OSBP PHF21B H3-3B CORO1A RPF1 AP2S1 MMP16 NOSIP SARNP TLE5 OTOR PDE6D HMBS SH3BGRL NDUFB10 MRPS11 C2CD3 DLGAP5 FUNDC1 MTR OTUD7B AURKAIP1 DTX3L AACS LRMDA CADPS2 H2AZ1 AHR RAB2A PRND FIBP JPT1 ARAP3 UBB ATP2A3 ATXN7 PIGU NAPB CHKA TTC39B RBFOX1 TMPPE ZNF37A STMN1 ANKRD37 ORC4 PEBP1 EP300 KIF9 BZW2 CEBPD ZNF526 MACROH2A2 ODAD2 LIMD2 TUSC2 ZNF483 GNB2 NABP2 PURB MYPOP NXPE2 DENND5B NMRK1 RO60 MGST3 CSTPP1 WFIKKN1 PNMT LMNB2 SRP9 EEF2K BORA GPATCH2L ERH SPINK6 CALCA ARC ID4 NDUFA11 DCTPP1 PRC1 HMGB2 MRPS9 PIK3C2A MXD1 ATP23 FXYD6-FXYD2 HNRNPA1 TOMM40 ABHD12 CDC123 UNC13D CITED2 L3MBTL3 CACNA2D1 ARHGAP30 THAP12 JRKL NQO1 CARD19 CA4 ASF1B LNX1 NDC80 HLA-DRB5 PCLO SLC66A2 SP5 KIF6 HELZ ODC1 SLC35E2B WIPF1 EPCAM CGREF1 AKAP11 KCNJ5 SLC22A3 RAN ZNF460 STON1-GTF2A1L MACIR MAN2C1 ZNF253 KRABD2 PIGX TACC1 MINDY2 VLDLR TALDO1 CDC25C PCDHB9 MRPS21 TUBB2A TSLIG1 NDUFB3 RPS19BP1 CACHD1 WHAMM TRMT10C NFU1 KMT2B ANKAR PPRC1 CFB SNRPD2 HDAC2 ADAMTS17 MYH14 DRAP1 TRABD2A TMEM120A ATL3 FAM3B NDUFA5 SPTY2D1 PSMA6 MIGA1 ATF7 AP3M2 SPOCK2 ARL2 PLEKHJ1 SAPCD2 ERBB3 KDM2A KLK12 FXN CCNB1 ZFC3H1 FN1 SNRPN ZNF521 DPP4 MED4 ATP11A CCSER1 MPP2 FRMPD4 SYNC CEP192 ELMO1 STARD9 CALCOCO1 NT5C3A MYBL2 JCAD HDAC9 CDCA8 RUFY3 ST7 MFAP4 ELOC ABHD14A ATP1B1 PDZD11 PFKFB3 ZNF234 LDB2 TRIM23 P4HA3 INTS12 GOLGA8B TRPV3 PHYH YWHAZ JUN CAV1 EMCN PFN2 AK4 LDAH FAM216A HS3ST6 RUVBL1 GLYATL3 KPNA5 RGS8 RHBDD2 GPR75 BARX2 GRIK2 PSMC3 NDN FIGN HLA-DRB1 CNIH2 PLEKHA7 AGO2 DTX1 SLC27A1 CDK5 TOPORS UGT2B28 ABCA1 SYNRG PSMA4 GP2 CRISP3 OTUD4 GRM7 ALG10B ATAD2B PAM16 MRPL47 RNF213 PCLAF PROM1 IQCN MED23 CFLAR TAS2R4 PCNX1 OMG TMEFF2 ANKK1 ELK4 KDM5A GPSM3 HIPK3 ZNF841 RASAL2 SSTR5 MALT1 ZNF780B LSM7 ZBED6 NDUFV2 SLC4A7 GPC2 DENND11 SLC8A1 ATP2B4 NDUFAB1 RBX1 ZNF347 IGF2R SAV1 CKS1B GKN2 FILIP1L BAG1 ADAM12 SLIRP TEP1 SPATA25 C17orf58 FAIM2 BMERB1 THAP6 ALG6 RAB39A CDK5RAP3 ZSWIM7 ZNF469 ILF2 UBR4 ACTR10 PHB1 CALCR CEACAM6 ZXDC FLNC ACADL MINK1 NFKB1 ARL9 NDUFA13 MEGF9 GOT2 ZNF154 BPTF ARHGEF1 BRWD3 HAGH TEF STMP1 TMEM119 NDUFB2 IGIP GRM6 SSNA1 MUC1 NAP1L4 PAPSS1 ZNF714 CORT STMN2 ZNF560 LTN1 ZNF35 PGRMC1 DNAJC8 LOX RAX GARIN5B MALRD1 ALDH7A1 HOXA1 COX6C RPL17-C18orf32 DDAH2 PPP2CA RELN TMSB15A SDHAF2 COX11 NAA10 BCL9L UBE2S RUVBL2 PIP4K2A NT5C CCDC186 ZNF132 RMI2 KLHL28 BSG ARL3 ZNF221 CA11 RBM44 SVEP1 SIM1 TRANK1 ATP5MF ANKMY2 RBBP8NL RBM15 PRELID3B NDUFA12 KLHL36 FAM227A ETFB RNF150 EIF1AX NDUFAF4 MB21D2 VRK1 TAF1 STK32C MON2 MAN2A2 ZNF106 UGT2B11 PDXP FKBP3 ZNF383 ANKRD36B DPP10 RIN2 CCNA2 RIF1 ZNF141 PTGS1 SIK2 ARFGEF2 TPM3 FNDC3B POTEF PIN1 CORO7-PAM16 NCALD GPR149 POR EOGT EEFSEC PODXL2 IMMT STC1 ZNF430 CPNE4 RNFT2 CENPS-CORT TSPAN13 ADRA1D AIFM1 PPP1R11 PPP1R7 GREM1 ZNF264 APELA ZBTB11 PGBD4 COBLL1 CNTN3 PARP4 NDUFC2 COX7C AP1M2 ARRDC4 MICOS10 ALG11 SMAD7 RGS2 EBP CITED4 NOP58 MRPL40 RUMY1 RBAK-RBAKDN WNK2 ANAPC13 VCPIP1 N4BP2 RGS7 GET1 SCNN1D GLA GJB2 SNRPB2 MKKS MYNN KCNH7 SERPINA3 ZNF543 CBX1 COX6A1 CPLANE1 DLG3 MICU1 GPR179 RHOH BRWD1 LHFPL2 ZNF594 BLVRB CYB5B CLDN10 C11orf98 PSMD1 NUDT10 KMT2D BAZ2A SIAE SHISA6 PRDX5 TSLIG2 ID2 INO80E ADRB1 CYB561 ZSCAN23 NHLRC2 UQCRH ATP5PD PIGC EIF3K FBXO32 NAIP NDUFAF2 ZNF160 MKX GOLGA4 HMGN1 ITGB3 PKIB COPS9 MAPKBP1 GBP2 UBE2T KNSTRN MAP1LC3A GTF2I SNRNP35 HSPBP1 EBPL CYP2R1 PROKR1 TUBG1 UQCR11 HPS5 MAD2L1 ALMS1 MUC12 POLR2G RNF111 IFI16 PXMP2 TLN1 MRPL28 S100A14 ZNF665 IRS2 ARHGEF12 SEC24A MEIOC DCBLD1 ATP2B1 BAG3 ADAP1 ACBD6 HYLS1 NKX2-4 NF1 RANGRF CLK1 MPND ADAMTS18 HSBP1 NEDD8 DMXL1 CHST2 ABL2 NAXE CAP2 NDUFB11 NMI SIX4 ACOX3 CLIC1 MICB USF3 MCRIP1 GHRH SERGEF CHCHD3 SNRPF PARL SEC31B HINT1 LSM3 ZNRF2 VMA22 DYNLRB1 CEP135 SPINK2 FKBP8 NREP CCL28 TAS2R3 SLC6A14 H2AJ HES2 NME1 PLEKHG5 APOC1 TMEM53 C19orf53 FSD1 ENPP6 TNFRSF25 L3MBTL1 LEF1 PSMD4 GCN1 NCOA1 CIC MNMIP1 NEDD8-MDP1 ZWILCH THBS4 SELENOW ADAMTS9 ZNF550 PSMA7 TSHZ2 DNAH2 TCP11L1 ARID4B ZNF428 ZNF749 PHLPP2 ATP5PO ISLR2 TSC2 TMA7 CAMK1 CECR2 ACTL6B FNBP4 HLA-DOA TRPM7 ERN1 LSM10 TMEM222 ZNF846 SRPX PTPN4 ANKRD54 ZNF738 SYT16 SACK1F PODN RGS14 TUBB SPICE1 KL ADAMTS14 AFF1 ATP6V1B1 COL11A2 TIMM17B MT1H DUSP4 TSPAN19 ZNFX1 UBE2G1 PRDM11 CORIN EDEM1 PLA2G7 CCNB2 PSMD6 TIMM17A H2BC5 RNASEH2A PTPRT RPL36A-HNRNPH2 ATP6V0C ATM MACROD2 PTPN14 GUCY1A1 PENK MROH1 FOXN3 SRRM2 APOO NHERF2 ATP5MC3 H2BC9 CDK1 SGCE C1orf210 STXBP5 KGD4 BDP1 MGAM2 TMEM205 WWOX SLC43A2 ZFYVE26 FCRLA NCBP2AS2 COMMD7 IL1R1 ROCK1 TTBK2 CYCS NTM NDUFA8 DGUOK CORO7 LNPEP FDPS NR0B2 LRRD1 DCLK1 TXNL4A NHP2 ATP5PF SLC1A6 XRCC6 ZNF699 NTSR1 CASS4 EFCAB13 PCDHB3 COA3 UBE4B CENPA RUMY3 CHAF1B SLBP MYH7 C4B SERP2 NUTF2 DHDH PRDX2 FANCL ARL5B MAN1A2 MDP1 ACAP2 YLPM1 ECHDC1 PSMD14 GTF3A TMEM179 GLRB DNASE2B RYR1 TCP11L2 PTGES3 INIP ZBTB26 NOM1 CBX3 HMGN5 VWF SPEG MDN1 COX8A RPL39L PTPN23 LRCH3 NEK7 ZZEF1 SF3B5 PSMB2 CCDC184 MLLT6 DLG1 RFK MAP3K2 UQCRQ CENPU NAT2 PBX1 ABHD6 MSL1 TLCD5 DPYSL4 ZKSCAN1 OSBPL8 ANP32A HDDC2 MYL6B CDC34 TIPE1 IMP3 RFX1 ZCCHC17 CLSTN2 PTPRO MYO15B HAUS3 SUMO2 ASB12 RCOR2 IL7R HEPACAM2 EP400 ZNF417 CRYM CKS2 MTMR1 ASXL2 INPP5A MEX3C NR4A2 COL4A1 COX5B PSEN2 TIPARP H2BC21 HS6ST2 MRPL48 NSD3 GRHPR EIF5A MACROD1 SLC34A2 MORC3 CUL9 SRSF9 CIAPIN1 RALY HMOX2 PTK2B H2AZ2 TECR PLCG1 HAUS5 CALM3 CDCA3 PACC1 SLFN5 MRPL20 RAB33B FRMPD2 PSMB6 CCT7 LAMA5 UVSSA DHX33 AZGP1 TRAM1L1 GSTA4 STOML2 LMX1A KLB PYGO1 EDA2R KARS1 ADGRD1 TMC2 TRAPPC9 GCC2 STMN3 NAV1 KLHL4 SERTAD2 STX8 FOXD4 POLR3K CCL27 DNAH11 JMY AURKA KIF2C THSD1 DYRK2 HTRA1 ALDH3B2 RIIAD1 RAB3D CPNE3 LAMTOR2 NDUFC2-KCTD14 CIB2 MT1G LDOC1 UBE2N TUBGCP6 UTRN SSBP2 UTP4 RNF5 CDC42EP1 NIPAL2 LRTM1 LMX1B FMC1 TRPA1 ZDHHC13 ZNF660 PIF1 CFL1 ACTR1A RPS26 ARF5 TMTC1 PTMS KCTD8 PCMT1 SCIN AURKB UCHL1 ADGRG7 NFIC CD40 ZBTB38 RAPH1 C1QL1 RADX MND1 KIAA1755 MRPS18C MAML1 AFAP1L1 SEM1 PRTG FAP COL25A1 SHPK TK1 PCSK1 VEGFA UHMK1 KLHL1 RPRD2 LRRC8C CREB3L2 DPM2 LRP1 LCNL1 TUBA1B CEP41 FAM120A RBM24 AIG1 HELZ2 RP9 TIMM23B COQ8A BTBD7 SLC16A7 C1orf122 FCHO2 PRELID1 NDUFA6 COL11A1 ANK1 OBSCN CDK8 MICALL2 SPATA2L ANKRD26 MORF4L1 RNF220 CPNE5 MTMR3 RFTN1 DNAJC19 ANO6 ADAM29 NR6A1 BRPF3 BRAF CXADR FBXO30 SELENBP1 ATP5F1D PNPLA7 ZNF431 AEBP1 BBX MARVELD3 RPA3 DUSP12 KCTD12 RBM4 RAB11A CDKN3 PDCL2 XTBD1 LBHD1 GK5 PSMA3 UBE2C CSGALNACT2 FXYD6 ZBTB1 ZNF791 HLA-B ESRP1 TAF1D ZNF551 ZNF529 MAMLD1 CYP27A1 PSMB3 TMEM35A TMEFF1 PEAK1 ITSN2 WNK1 SCAF11 CEP295NL OR8D1 SETDB2-PHF11 PSMB1 GPC5 RICTOR IMMP1L TTK RAC1 SETD1B CYRIA COMMD9 CLK4 RAB25 MFNG TDO2 SEC16A PAFAH1B3 ATP6V0B NAMPT ACSM1 COP1 WASHC3 KLF3 FAM221B LDLRAD4 TAF1L MLF2 CNFN CEP55 KDM6B ADH1A PKD1L2 ABLIM2 B3GALT5 CDK12 CCDC167 KLHL24 NCKAP5 MYLK SAE1 IFITM3 MYCN OSMR LYNX1 KCNN1 PAX1 CAPZB ATP10A CCT2 CEP350 PFDN1 HACD2 DNAJB6 PAFAH1B2 NRM AAGAB NTNG1 KLF8 PHF10 EPG5 ZPLD1 OR2C1 POLR3H LDHB ANKZF1 VWA5B1 HSPE1-MOB4 UTP25 TCEAL2 ZMAT3 CACYBP PSMD8 OCIAD1 ATP5F1A TBCA COPZ1 LSM4 PMEPA1 ASB9 KMT2A YIF1B CSRP2 NGRN HCFC2 DZIP1L SGTA TUT7 SPA17 NEDD9 CDH10 ZFHX4 ZDHHC4 TUBA1A MRPL22 PPP1R15B GLRX5 H2AC6 GOLGA3 SZT2 NAT14 TAPT1 HDAC11 NME7 SHISA9 CALML3 TOGARAM1 CSF1 RNPC3 NUFIP2 RC3H2 XRN1 TSPYL5 POMC MYORG PLXNA3 NOMO3 DIDO1 LRRC20 IRS4 NRP2 IL1RAP AP3S1 DPP8 DYNLL1 CCZ1 CCDC25 KIF26B PLAU PIGF EIPR1 GFRA1 TIMM23 NSG1 USP39 CD28 YBX1 DNLZ CHD9 DBF4 HOOK3 PDCD2L VAV3 TYMP TSTD1 PPA2 CCNQ COPS3 MTCH2 COCH THAP2 NEFL STIP1 TXN PFDN2 TRMT44 LINGO1 LENG8 FAHD1 B3GALT2 GRM1 EIF4E CELSR3 FBXL4 MYOC THBS2 PLXNB3 NT5C3B ACER2 GABPB2 CRTAM PPP1R3E ARHGEF39 UBE2F ZNF333 SMURF2 UTS2 UGT2A3 SNX18 FAM241B ZNF354B PPARA MRPL15 SYNPO ATP5MC1 IGLON5 PTGES3L COL16A1 NTHL1 HACD3 VWCE GATAD2B MYBPC1 EPS8L1 GPR160 SLC16A11 C8orf44-SGK3 PPP2R2B IFT52 RANBP10 HLA-DMA SNAPC3 SNTB1 REL ANKRD63 CREB5 RLN2 SMS TLL1 NDUFB9 COL7A1 EMC4 ARNT CMC2 SHC4 MARF1 DNAJC12 SNCA STAP1 ABHD15 KHK SLC26A8 GCA HLA-DPB1 R3HDM4 IFT27 MEST NUSAP1 YIPF1 EML5 ZNF79 SEL1L3 CCDC190 SLC27A5 C20orf96 PABPC4L R3HCC1 HTN3 KIF27 ADRM1 WDR25 ARHGAP15 CTC1 MRPL34 CEMIP HSPB8 CPB1 QSER1 TNR ERGIC1 PLOD2 TCEAL6 SAAL1 PDCD5 GUCY1B1 TAC4 PMVK PPIA HES4 PRR15L OTUD1 BAD SOX11 HS3ST3A1 CAD KCNIP1 ZNF785 PCDH7 ARL10 HSPA2 SLMAP CLGN GREM2 FOXK1 ZNF564 PURA MAPRE1 PTGFR REX1BD PRRG3 EXOSC9 CHN2 CEP290 EGFR CALM2 EMC6 NPM2 VPS13D TBXT ATP5F1B GAMT RBM26 ZNF808 ATP1A3 BLTP3A TUBB3 GPR83 EMC1 QRFPR STX7 PPP1R13L CLEC18B ELF5 COX6B1 OSBPL7 ZNF771 SMCR8 PLEKHM3 SLC35D1 MAN1C1 CDH9 TMEM106A ROGDI ZNF397 UBE3A TNFAIP3 KDM6A DCXR YWHAE RBM14-RBM4 ANKRD12 PLEKHG6 FH TMPRSS11E SNF8 BTAF1 BBS10 PRLR OLFM2 TBCB SYP MYO1E IRX6 NFAT5 RGPD4 ESR2 CHRNA5 COX7B TACC3 HTT ARHGEF37 ATP5MJ MRPL13 STX16 NMU ZNF121 ERAP1 ASH1L TPGS2 PQBP1 UBR5 PHF11 ATP5PB CPA2 EEA1 VDAC1 TAC1 ZNF70 BUB3 CAMKMT GPC3 MBNL1 BMP6 SH2D4B POLB INSL5 SDR42E1 RAPGEF5 PRR5 MKLN1 C1orf216 TRIM25 UROS FGF2 C1orf198 COL27A1 GDI2 C17orf107 ITPKA LRRC61 CCT8 TNS2 ZNF852 B3GALNT1 C12orf57 LSAMP LAMTOR4 CHMP2A PSMD13 POLR2A SEC16B MIOS PTGS2 SOHLH2 OLA1 BLVRA TMSB15B GLYATL1 C1orf116 STARD13 YIPF4 STX18 ASRGL1 HS3ST5 PLK1 GTF2F2 ZNF780A SNX19 FGF11 BHLHE40 RPAP2 DEPDC1B SBNO2 SLC17A6 NCOR2 PPP3CA SNRPC PNMA8B SLC25A16 PLA2G4F DSEL GARRE1 ALPK1 CLDN1 ADARB2 MAMDC4 STC2 SBSPON ARL6IP1 ZNF761 ZBTB37 TSC22D2 KPNA2 DIPK1B PLB1 NDUFB7 UBE2D2 LYPD3 HRK MRPL12 BUB1B MSANTD3-TMEFF1 GTF2A2 C18orf32 DBT SCG5 HKDC1 GALE NDUFS3 SYNGR4 EDF1 OVCH1 SNURF CEP250 PEX39 MUC19 OTULIN DYNLT1

Column: 41531_2022_366_MOESM3_ESM.xlsx-A53T-Genes
Caption: the DA neurons with the LRRK2 and Parkin mutations are presented in Supplementary Fig. 1**4**  Supplementary Table 4
Genes (1340): SPX SHB ZNF354C CLDN3 FAM163B IFI44L BTN3A1 HJURP TLE2 TH MCF2 IFI16 PDE7A NOS1 QPCT THRB FKBP10 KIAA1549L SSC5D KCNAB1 LMO4 RBM4B MATN3 FOXD2 GRIA4 TEAD1 TEDC1 FILIP1L FGF12 FGFBP3 PPP1R9A UNC5D TMSB4X GRIP2 CHD9 FSAF1 MYT1L ZNF536 GUCY1A1 NOVA1 TMEM47 TBC1D1 FEV CP CHST15 SLC1A1 LYPD1 LRATD1 GPRIN3 HIF1A TANC1 CHD3 TPX2 EMC10 CCK RIPK4 GRB14 COL5A2 MAP7D2 SCRT2 TYW3 SPATC1L TEAD2 CHCHD2 NEFL TUBA1C GRM7 ERICH3 TRIP13 TSPAN18 ZNF512 KCNA4 MCU RBPMS KRT18 MAGI2 SH3BGRL PAX2 EML6 S1PR3 ACVR1 CRABP1 TRAF1 ELFN1 ELOVL3 DIS3L OTX1 FOXO1 IRF2BP2 BCHE RGS6 CDK2 RPS6KA6 PCDHB7 MC4R DAZAP2 NR4A2 KCNF1 CYFIP1 SEMA5B PDE7B NUP37 KCND3 MTERF4 CHRM3 TMEM161B RAPGEF5 FAT3 DACT1 PDGFRA ATP2B2 ARX IGFBP2 RSPO3 GRM8 REC8 UNCX EFNA5 ALG10B UST HES6 TPO NDN ANKH PCSK1 COL22A1 LRIG3 SDC1 CASZ1 PRMT8 SLC25A48 FZD10 THSD7B POMP OLFML2B LXN RALB CAMK2N2 ANK1 RBMS3 KCNJ3 COL4A5 ASS1 GALNT14 PARP4 KLF3 NAA38 ETV4 PAMR1 IRX1 ADCY1 PRKCA TSKU POLE CTDSP2 GADD45B SNCA DOCK6 LRIF1 NEBL STAC C7 TMEM255A SERINC5 GLRA1 PRL DCLK3 FLRT2 MMP1 CAST WNT7A ST8SIA6 EFCC1 SCML2 NELL2 DMRTA2 SLC10A4 ANTXR2 KLF6 FREM1 KDR GOLT1B CSRP1 APLNR FGF17 MAN1A1 CEMIP2 TACR1 SLIT3 CHRNA7 HES1 TNR GRK5 KAT6B TMEM200C ESPL1 KLHL14 LIMS1 MYRIP NCALD SULF1 SIPA1L2 EMCN LAMB2 AMTN CXCR4 ATP1A3 MTA3 TRMT9B EPHA5 FZD2 VCAN RYR3 LMX1B RTN4RL2 CDH12 SCG2 VSTM2L STK38 BTNL9 ID2 MAL2 SPAG5 MEIS2 AMIGO2 DNAJB11 INSM1 C2orf80 SLC7A3 ID1 SPARCL1 ZNF467 TOP2A MYB SMARCA2 PDPN TNIP1 DPP10 MFSD1 NRP1 PIK3R5 TUSC1 MMP2 PCDH8 TAFA1 IFITM3 ZPLD1 EBF3 PCDH17 TMEM108 NEUROG2 FGF13 ALDH2 SNTG1 SYT6 STX16 KCND2 TSPYL5 SEMA6D CBX6 KIF4A PCDH20 NKX6-2 HNRNPH1 TAFA2 LRFN2 ARHGEF17 LYNX1 ADARB2 OPHN1 LAMA3 BUB1 MLXIPL MARCO NCAM2 HMGA2 KCNH1 TMEM132B KCNIP1 SEMA3E PDGFD MELK COL6A2 HEG1 CHST3 NUDT4 TRPC6 GBA3 CEACAM21 CCND2 ENPP1 RPL4 NKX6-1 FSTL5 PLP1 CACNG8 SLC39A11 TLE3 NTRK3 TAF4 ADRA1B MEF2C PDGFRB ALDH1B1 NALCN SPRN CNTN5 GRID2 AKAP12 GCNT1 PRKCB FOXP4 CHDH FRMD3 VAV3 SLITRK2 IRX3 WNT4 GRIA2 PNPLA3 ESRRG FAM124A ARPIN UBE2G2 ID4 TRIM71 LMX1A CCDC149 NEUROD1 EPHA7 FOXP1 AURKB HMCN1 SLC4A3 SHISAL1 H2AJ LPAR1 GNG12 NXPH4 CRY2 FGD6 EBF1 PCBD1 FUT9 CNTN4 PTGER3 MCC EFS CNGA3 NYAP2 SIM1 PDE1C KIF26A RTL8C OXTR ECE1 FIBCD1 TXNIP ENTREP2 C17orf107 DYRK3 NRXN3 PPL DNMT3B LRRTM3 SLC17A6 DMRTA1 HLA-DQB2 ADAMTS5 BCAM ARFGEF3 HHIPL1 FAM181B PTPN13 KHDRBS2 BIRC5 RORA GJC1 NOTCH1 GPR21 ODF2 HTR1B CDH13 KIF20A MAML2 QNG1 CHRM5 TEC SMIM10L2A NHSL1 IGSF3 FZD1 STT3B ADCY8 PAPPA F11R FGF9 SERPINH1 PPP3CA COL5A1 DIRAS3 RELL1 DNAJA4 GREM2 PHLDB2 PDIA4 SERPINI1 DGKH CDH8 HLA-B ZFTA ATP8B3 TCEAL6 PLEKHA5 VIPR2 GCNT3 COL6A3 ATP11A SPCS3 NRP2 BCKDHB NETO2 PRDM6 ASNS DPP7 CRYZ PFKP MMP16 MELTF ABTB2 SLC41A3 CASK GABRA4 GRIN3A RORB COL4A4 RPLP0 DACT2 ZMAT4 MAP7 SLC5A7 ITGB5 ARHGAP24 LGR4 GPR68 LOXL1 TMSB15B NDUFA12 TSHZ2 LIPG AFF2 MOGAT2 P2RY1 SOCS2 EPHB4 PHGDH CDC20 AHNAK TTC39C ENTPD7 FOXP2 MCTP2 IFITM1 TNFRSF10B FLNC RGCC C3orf70 TMCC3 PITX3 SDK2 GRIK3 SHROOM4 FBXO46 COL1A1 YAP1 KCNS3 SIX2 CAPN5 WWC3 NPC1 CBLN4 CHRDL1 DNAJC22 CACNA2D4 MTUS1 CRHR1 IL6ST VWA5B1 GATA3 SPATA20 SH3GLB2 CAMK2N1 AK5 CHRNA5 ITGA2 CDH7 GJD2 FAT4 PTPRR MAN2A1 NTM RET COL3A1 TENM2 GCH1 GRP CARTPT BLACAT1 FANCL SSTR2 OLFML2A RRM2 ZSWIM6 CNTNAP4 NSMCE1 NDUFB4 CA12 MTHFD2 MMRN1 MYO10 SST ZSCAN18 SMPD3 PITX2 SYNGR3 ATP11C CCDC88C CPNE8 CCKAR ATP10D PTPRZ1 PLXNA2 UNC13B SCARF2 MTSS2 KCNE4 CALN1 PSD3 COL11A1 GALNT9 RASGEF1B IFIT2 TNC ZFP3 OSBPL1A FOXM1 SEMA4D SLC18A2 BCL6 COL1A2 GLRA2 RFTN1 LRRN3 SLC29A1 ASB4 IL1RAP KRT222 LIN7A GRM4 LRRC3B GRIA3 SPTB FHOD3 ITGA5 CNTN1 MDGA2 ICA1L RPL36AL SDF2L1 DSEL DYNC1I1 FRMD8 TMTC2 DRD2 ADAMTS18 ZNF528 SRGAP2 SLC6A2 HS3ST1 PNCK TIE1 PLXNC1 NKAIN2 DOK1 IRS1 PRKD1 SMC4 IRX5 ATP5F1E ZFHX3 TMEM74 DOK6 PLCH1 PLAT HR FAM110C AKAP5 FAM43B SV2C GRIK2 NEFM AJUBA LINC02210-CRHR1 RPS6KA3 TES NOX3 BOK TRIOBP ADGRG2 PMEL CHAC1 LEFTY2 GLIPR1 ARHGAP6 LHX9 CALB1 SHMT2 PNMA5 CPAP FURIN ZC3H15 ANGPTL2 MALRD1 KLHL1 CNTLN SOX9 GBX2 NRN1 SOX4 PBK DDC RASGRF1 PTH2 UNC5C BRINP2 TPD52 PPM1K LRRC61 ZMYND8 RPL29 APP ZIC3 HSPA5 CNIH3 ADRA2A PRR16 NGB CEP41 MYL9 C11orf87 FLRT3 SHISA6 GNAS ACE OR2L13 CACHD1 TFAP2B GALNTL6 FOXN3 KCNC4 NTSR1 PTBP3 DBI CAT OTOGL RGMB CHGA SYNPO2 OLFM1 CENPF WWTR1 ATAD2 BCL11A LARGE1 CNPY1 PARP14 PPIC MRC2 MN1 TNFSF12 PTPMT1 FGF14 LHFPL6 ALDH1A1 ADGRL2 CHRNB3 RBFOX1 SPARC KIF2C EZH2 CACNA2D3 ALPK2 VIM S100A6 XYLT1 ULK3 MKI67 GPR37 ISLR2 MYOM2 PMP22 OLFM3 CSMD1 DUSP22 HTR2A ADAMTS1 TMEM163 ZNF117 GPR83 PKNOX2 TGIF1 MARS2 ZBTB40 PLCXD2 CHN2 NECAB2 THBS2 UTRN DNAAF10 CDH9 DZIP1 VAT1L C1QL1 PMFBP1 SLC2A3 LRATD2 KCNJ8 DDIT4 GABRE PTPRT ANKRD29 TENM3 HPGD ONECUT3 UBE2C CLIC5 ARPP21 JADE2 IRX2 TMEFF2 SESN3 OPRM1 NOTCH3 ZIC1 SPATA13 PARVA RAB11FIP4 RSPO2 CDH23 TGFBR2 ELMO1 CD86 DMD NPNT PLK1 SCD5 ARHGAP11A POU3F3 CADPS2 GJA1 SPOCK1 NCAPG EN2 DOK5 FOXA1 COL28A1 NEURL1 SV2B LPCAT3 KLF12 AP5M1 ZIC4 SH3GL2 RNF43 SERP2 STAT5A CGNL1 HIVEP3 SBF1 SMAD3 HS3ST4 ABCA8 ADAMTS9 CRH KIRREL3 SEMA3A SEMA3F INF2 FJX1 INTS6L ZNF454 CLU CSMD2 GALNT7 LRP1B RTN1 POU4F1 OTX2 LDLRAD4 NKAIN3 ATP1A2 FST TRPC3 TSHZ1 TCF4 EVX2 CPNE4 DPPA4 TLX3 FNIP2 BZW2 THBS1 KCTD16 FHOD1 HERC6 TAGLN2 SS18 NAV2 TPK1 PIEZO2 PRLR ALK KAZN CCL2 LAMA2 SERPINF2 CPVL CPEB2 PHOX2A CRYAB SPRY1 MTCL1 POU3F2 MTUS2 SFRP1 EEPD1 SNAP25 PODXL OSBPL6 SPRY2 LIF NT5DC3 GLP1R OARD1 DCTD CA10 PLCB1 TRIB2 AXIN2 SIAH2 SH3KBP1 SLC17A7 APCDD1 FRMPD4 LATS2 SHC4 KCNMA1 CLDN1 RFX4 NKAIN4 STARD9 HSPB1 AHI1 GATA2 IL11 GPAT3 LDB2 SLC24A2 CHST8 TMEM121 STEAP2 UTP3 GLI2 ADAM10 TPBG H2BC12 CCSER1 PAG1 NUP210 ORAI1 LTBP1 CCNG1 XKR7 KCNJ6 MFGE8 DBH DUSP16 SLC1A2 ADAMTSL1 KCNN3 NR0B1 ENOX2 ROBO2 RASL11B DIXDC1 RNF175 SIK3 ADORA1 IER5L DCTPP1 RASGEF1A TTC6 FIGN TTYH1 RASSF4 TMEM164 PLD2 GRN TCTN2 JPH3 LSAMP ADAMTS12 MMP10 HSD17B4 PBX1 MPPED2 EEF2 ADGRV1 GNG11 FBLN5 POSTN EBF2 TPH2 TMEM65 ICA1 GPX8 EPCAM SCP2 SEL1L POU2F2 ZSCAN2 SLIT2 MDFI PTPRN2 SPATS1 GUCY1A2 JAG1 TENM4 MXRA5 CSN2 PPARGC1A ANKFN1 PPP1CC DIAPH2 HSPA2 FAM120B RASA3 ZEB2 POLR1D LAMC1 MAFB CLHC1 GCNT2 XK PLXNA4 CHRNA3 MYBL2 PLPP5 NLGN1 HS6ST3 ARHGAP28 NOL4 FTL BNC2 SPON1 ASPM NR3C1 NPTX1 PRSS23 B3GNT7 UNC5A PELI1 RCAN1 MID1 CDK1 SYNPR ACKR3 SAMD11 SLC7A5 HLA-E PWWP3B SOX21 REEP3 DTL PHF21B NECTIN1 HSF1 RXRG PHOX2B INHBB TC2N POU3F1 SH3PXD2A IGSF9B MICOS10-NBL1 FAM110B GFRA2 GUCY1B1 SYT1 STYK1 THNSL2 SLITRK5 SHISA4 ID3 AMOTL1 SERTM1 PCDH10 SIK2 DLG2 CFLAR RD3 VAV2 LCORL EPB41L4A CTNND2 MED12L VTN RASGRF2 ZNF835 MANF ANKRD30BL GREB1L CBLN2 TFAP2A EEF1A1 FIBIN MVK PRKX SCN4B SDCBP PDK4 ELF1 PNPO NOTCH2 TIPARP ELL2 PLAGL1 PXDN INPP4B MASP1 SHROOM3 FBN2 MAPK13 RELN CMTM3 PACS1 ANXA1 STXBP6 WNT5A B4GAT1 ISX NRXN1 AJAP1 CTXND1 PYGB ROR1 SNTG2 ZNF516 ST3GAL1 C1GALT1 OPRK1 SYT10 CSRP2 OMG PABPC1 PALM2AKAP2 TMEM132D PLEKHB1 LPL HEPH RBP4 LRRK2 PDGFC ANXA3 MMP14 PLXDC2 NR2F2 PRKG1 HIC2 CDCA2 PLCL1 TOX3 ZNF804B PPP1R1A BTBD17 TNFRSF1A CCN2 HCN1 MGAT4C TRERF1 SLC2A13 ENC1 DLGAP5 LMNB1 ZNF503 CHODL HHLA1 IGFBP4 SLC4A2 EEF1A2 ST6GALNAC3 LOX RPLP1 MAPK8IP1 SYTL5 IGFBPL1 PRPH CNR1 COL27A1 DHCR7 CDH10 CAPN2 GREM1 TRIM36 DCHS2 PCDH9 PMEPA1 NKX2-1 SRM H1-0 ABCC9 TK1 GSG1L SALL3 FRMPD3 MAP1A LGALS3BP LAMA1 ATP8A1 LRCH3 PACRG HDDC2 SNED1 NUSAP1 CLIC6 SSBP2 RGS8 CRABP2 DNAH9 CNTN6 MADCAM1 DAB1 RPRM NBL1 KIT SLC6A3 PREX1 NES A2M AUTS2 FSTL1 COL4A2 TFPI2 ABCA1 HS6ST2 EN1 MKRN2OS JAM2 GAS7 LZTS1 GALNT18 BOC NFIA TSPAN7 TMBIM4 SSUH2 RHOBTB3 CCNB2 NPY1R RNF182 NPTN PLEKHG3 MGAT5 MCM5 PYGL PDZRN4 H1-4 RHOH MAB21L2 AASS FABP7 LDLRAD3 CNN2 PCBP2 SLITRK4 CADM2 NXPH2 BGN PDGFB TMEM196 GGA2 LIX1 LENG8 FAM24B TF DLK1 TGFBI NRARP FGD5 LRP4 MGP RASSF2 PPM1L LRCH1 COL4A1 ACTR1B IQCJ SPRY4 TRIM9 KCNAB2 CCDC80 NDUFAF1 NIPA1 EMC2 SORCS2 KITLG TNNI3 SALL1 PITPNC1 SIX5 TYMS PHKG1 PROM1 TNNI1 CADM1 LRRTM1 SEMA3C TENT5A DCN EBF4 CUX2 PTPRD SLC24A3 PBX3 MPPED1 HTR2C CALHM5 NETO1 ZNF283 GRID1 TRPS1 ADGRG5 CYP26A1 NDST4 SCG5 NECAB1 EPB41L2 ASF1B PLCXD3 FMNL2 DISC1 EPHA3 DISP3 OTUD3 WASF3 SLC44A5 ADPRHL1 CLIC1 ZNF618 TRIL NUF2 CASP2 COG5 GBE1 DSCAM SYT4 TRIB1 FSTL4 PURG SERTAD4 PLS3 STX7 NUP93 NPTXR QDPR ALDOC PCSK2 TMEM132C CNKSR3 NCAN TLE1 FRAS1 PDIA5 SPOCK2 ADGRL3 NKD1 CDK14 PDE3A RMC1 COL12A1 MYO18B CRISPLD1 CXCL14 SMIM31 GPC4 ASPN CAMKV ARAF LRRC70 LRP2 SOX2 C1QL3 DGKG RXYLT1 PLEKHH2 TIAM1 CLMP MFAP4 C1QL4 HEY1 TCF12 YARS1 PREX2 FN1 F13A1 TTR ATP2B4 ZNF385D TRPC4 LAMP5 RASSF6 VEGFA CPE AMMECR1 LNX2 MBP ZNF385B ZFP36L1 FRMPD1 NRIP3 KCNK2 QKI ABTB3 HYCC1 HSPA6 STUM DAGLA ZFYVE16 NFIB MDGA1

Column: 41531_2022_366_MOESM3_ESM.xlsx-Monogenic-Genes
Caption: the DA neurons with the LRRK2 and Parkin mutations are presented in Supplementary Fig. 1**4**  Supplementary Table 4
Genes (500): KCNG1 SERPINE1 VIT FPR3 LDLRAD4 ADAM12 FNDC3B ATP10B GAB1 DGKK CMTM3 FKBP14 FOXN3 C1QL2 TCERG1L PIEZO1 CEP41 SSC5D DOCK2 STAP1 MCC BEX4 VSTM4 ADCYAP1 PNCK HLA-DRB1 TNC PLA2G2A H3-3B KCNJ10 KLHL20 FOS SYTL5 CKMT1B POU2F2 SHMT2 HTR3A FKBP5 EEF1A1 CRYBB1 SERGEF TENM2 ZDHHC13 CDH12 FOSL2 SLC15A5 ATP2B1 COL4A2 VAT1L COL3A1 VSX2 NR2F2 CYB5D2 MEDAG C16orf82 PEAK1 SLC49A4 FAM162A EIF3B CALD1 RGS2 TNS3 ATF3 KLHDC9 PRR5L SEMA3B VGLL1 TMSB15A TMEM106A CA11 RADX EIF4EBP1 ELK3 SP8 CRISP3 PGM1 CUX1 FCRL4 NACC2 CBLN2 RIC1 AIF1L SIPA1L1 SYNPO TSPAN1 KIF1C RXRG TSPAN14 DDIT4 NOX4 CCSER1 SLC6A5 RTL9 OMG ZNF106 WDR64 VCAN LOXL2 FGF11 SOX9 VEGFC GLYATL1 PNMA3 QRFPR TLR4 SNCA GUCY1B1 CRYGS HLA-DMA ITPKA CIB2 VGLL3 COL11A1 SLC22A3 COL8A1 KCNS3 CEND1 FAT2 ADRB1 PLN EPCAM PPP2R2B LYNX1 TGFB1I1 KLHL1 ARC TMEM179 LAMC1 ATP1A2 GUCY1A1 FGF5 CACHD1 NKX2-4 ARHGAP30 ARAP2 RGPD1 MYORG NIBAN1 CRYBB2 LEFTY2 HSPB7 SLFN11 HK2 ASB12 IQCH AK4 CRISPLD2 FERMT2 CALCB SHISAL2A NDST1 KRT5 HMOX1 PALLD XYLT1 HS6ST2 ACOX3 SLC16A3 OGFRL1 SRF PMEPA1 TMT1B FLNC CDC42EP1 TUBB6 CORIN CPNE3 KCTD8 GALNT17 ASAP1 SGCZ FLNA CGA SH3PXD2A SMPD1 UACA GLRA2 SGCG PKP2 FAM234B CD247 MLC1 FHL2 ZYX RAB25 PRKCQ AHNAK SLC25A27 C11orf71 PAK3 PLOD1 PLEKHG1 SIAH3 ACADL VSNL1 MMP14 POMC GFAP CADM2 ZNF714 RHOBTB3 UCN2 PGCKA1 S1PR5 ANOS1 HS3ST3B1 LRRN1 ZPLD1 SEMA3C DMRT2 EPSTI1 PDCD1LG2 NRIP3 TLN1 FBN1 SGPL1 DDC ZFYVE26 ITGAV HACD2 LRRC14B TCEAL2 WWC1 COL11A2 ENAH CLDN10 CAP2 AGRN C1orf198 C7 PLCE1 SLC2A3 DUSP4 HLA-DRB5 ANO4 DIPK1C KCNIP1 PLAU ATP10A ZCCHC12 PAX2 ATP2A3 CHST7 PDPN FAM174B GLI2 ADARB2 ITSN1 SLFN5 CCDC181 CRYAA ENPP6 IRX6 MKX CHST3 UGT2B4 HMGXB3 PTN KCNT2 SULT1B1 TMOD3 PI15 KIF26B SIM1 DCBLD1 NOTCH3 PLD5 COXFA4L2 TEK SLC1A5 ZNF835 NPR2 VCL PKHD1L1 LTBP2 PTK7 ARG2 RBM46 SLC6A14 GBX2 MIP MPZL2 CLVS1 RALBP1 NUAK1 TKTL1 C1orf116 TGFB2 EIF1AX TNIP1 TNFRSF12A FHL5 ADGRG6 CXXC4 RAB32 HS3ST5 MNMIP1 NTS NMRK1 EGFR LOC102724652 IGF2R NFIX ASB9 CITED2 ZFPM2 MB21D2 SYNC P4HA1 ZNF561 TMEM35A RNF39 FOXB1 LDB2 SIAE CCDC80 STC2 PENK GP2 ICOSLG TNNI3 MYLK DLG1 NXPH4 SHC4 FTSJ3 SPTBN5 HLA-DOA NKAIN3 FAIM2 PABPC4L ESPN POU4F3 C5orf46 CLGN EPHB6 JAM2 ATP1B1 CDH10 COL4A1 C9orf72 ACSM1 LRP1 PINLYP HSPB1 LRP4 BNIP3 GPR156 BLVRA ALPK2 ADH1A DNAJC12 BCL2L14 KIF6 NR4A1 TRIM16 CAV1 PCSK1 ITPRID1 SPATA16 COTL1 CD4 ASCC3 PTGER4 FN1 ACTN1 PRTG DPP4 PCCA CYYR1 ANTXR1 NMU RAB11FIP5 MYO1E MYL7 LMO3 H2AC6 CRYBA4 FBLN5 ITIH5 TM4SF1 SH2D4B PLCG1 CDH9 INTU RAPGEF5 JAG1 PLPPR1 GALNTL6 THBD OPLAH TCEAL7 GPR63 GPCPD1 LOX TP53 AIFM1 COL12A1 PLEKHG4B TNNT2 GLRB FSTL3 ALDH1L1 MYL4 YBX2 MALRD1 ELN COL27A1 ST3GAL1 ARHGAP31 SLC15A2 CXADR MYOC PEG3 H2AJ NMS STEAP3 SKOR2 TMEM220 RGPD2 HS3ST3A1 ATE1 PRRX1 CHST2 ZNF37A CHRNA5 LIMA1 ACTC1 FAT1 KCNK2 ELMO1 APOO FBN2 AFG2A CALCR SNX18 LMX1B UAP1L1 ARHGAP10 ITGB4 AKAP3 CD109 HSPG2 SLC4A4 AP1S2 SYP GAP43 HEPACAM2 COL24A1 CAV2 GLIPR1 PTPN14 PTGFR TMEFF2 SSR3 PPM1K NCALD POU5F1B HIF1A TDO2 TAC1 GPR83 CPB1 FAM241B COL5A1 LSAMP LOXL4 MEGF6 CCNG2 TNFAIP6 HDC CA9 ITGB1 UST UTS2 FMNL2 PRUNE2 LDOC1 NAIP LAMP1 FMO1 CITED4 NTNG1 NR1I2 SIX1 DPP10 LFNG ATP1A4 PCDH7 RIIAD1 GFRA1 HHIP SYT4 MARVELD3 NCOR2 LINGO2 SULT1E1 RAX S100A14 SCUBE1
